Paper: PMC7798248
Source: Rummagene, which extracts columns of genes from supplementary tables. Genes are given as human symbols even where the study used another organism, and not in the table's order.

Column: 40478_2020_Article_1107.nxml--Gene
Caption: Sanger sequencing of tumor autopsy specimens was performed for all **2**  Prevalence and prognostic significance of clinically relevant gene mutations in the cohort (n = 28)MutantH3F3AHIST1H3BTP53ACVR1PDGFRAATMPIK3CAPIK3R1ARTXPPM1DBCORBCORL1METOR7E24SRGAP3HLA-BHLA-C
Genes (16): ACVR1, ATM, BCOR, BCORL1, H3-3A, H3C2, HLA-B, HLA-C, MET, OR7E24, PDGFRA, PIK3CA, PIK3R1, PPM1D, SRGAP3, TP53
